Paper: PMC9055652
Source: Rummagene, which extracts columns of genes from supplementary tables. Genes are given as human symbols even where the study used another organism, and not in the table's order.

Column: RA-010-D0RA05126H.nxml--Protein
Caption: to inflammatory and immunity pathways were identified as potential targets for 121 plants constituents (**Table 2**)  Identified potential protein targets of the different compounds in medicinal plants and the involved pathwaysAKT1NOS2MAPK8PTGS2ALOX5CASP3CASP8CASP9FOSHSP90AA1IL1BIL2IL10STAT1JUNKDRTNFSMAD2VCAM1VEGFAPIK3CGNOS3GADPHMMP9
Genes (23): AKT1, ALOX5, CASP3, CASP8, CASP9, FOS, HSP90AA1, IL10, IL1B, IL2, JUN, KDR, MAPK8, MMP9, NOS2, NOS3, PIK3CG, PTGS2, SMAD2, STAT1, TNF, VCAM1, VEGFA
